Paper: PMC3572581
Gene lists read by software from the paper's tables and supplementary files (Rummagene). Names were converted to human gene symbols, whatever the organism studied; row order is not kept.

Column: acel0012-0148.nxml--Gene
Caption: actual and noncross-validated predictions, which represents the fraction of explained variance, are given in **Table 2**  Models which predicted methylation of the nine genes, LINE-1 and PCA1WIF1HPP1APCSFRP1SFRP2SOX17LINE-1ESR1MYODN33PCA1
Genes (8): ESR1 SFRP1 WIF1 SFRP2 MYOD1 TUSC3 SOX17 APC
